Source: Rummagene, which extracts columns of genes from supplementary tables. Genes are given as human symbols even where the study used another organism, and not in the table's order.

Genes (17): NPPA, RASL11B, SPP1, MFAP4, INHBA, LTBP2, F2R, LOX, VIM, FBN1, NOX4, FN1, FBLN5, TAGLN, CCN2, COL3A1, LOXL1
Column: 395_2016_Article_569.nxml--Genes
Caption: months after IA/IgG, whereas no significant change in levels was observed in non-responders. Table **3**  Genes and proteins with significant differentially alterations upon IA/IgG which leads to the prediction of an more active TGFß-signalling in non-responders (NR) than in responders (R) after therapyUniprot IDLOXCTGFBGNLTBP2POSTNCOL3A1LOXL1COL1A2F2RINHBANOX4RASL11BCOL1A1TAGLNSPP1VIMNPPAMFAP4FN1FBN1FBLN5

Paper: PMC7101709
